Paper: PMC10827462
Source: Rummagene, which extracts columns of genes from supplementary tables. Genes are given as human symbols even where the study used another organism, and not in the table's order.

Column: mmc1.pdf-0-SPP1
Genes (35): ABI3BP, ADAMDEC1, ADAMTS8, ANGPT1, ANOS1, CD36, COL10A1, COL11A1, COL6A6, CPB2, CTHRC1, FCN3, FGFR4, GPC3, GPM6B, GREM1, HMMR, IL6, MDK, MFAP4, MMP1, MMP11, MMP12, MMP9, MMRN1, NPNT, OGN, PCOLCE2, RGCC, SLIT2, SPOCK2, SRPX, TGFBR3, THBS2, VWF

Column: mmc2.xlsx-Table_S4-Unnamed_1
Genes (223): ABCA8, ABI3BP, ACADL, ACKR1, ACVRL1, ADAMDEC1, ADAMTS8, ADAMTSL3, ADH1B, ADRB1, ADRB2, AFF3, AGER, ALKAL2, ANGPT1, ANKRD22, ANKRD29, ANLN, ANOS1, ANXA3, AOC3, AQP4, ARHGEF26, ASPM, BCHE, BIRC5, BTNL9, C7, CA4, CACNA2D2, CALCRL, CAV1, CAVIN2, CCBE1, CCN5, CCNB1, CD36, CDC20, CDCA7, CDH3, CDH5, CDO1, CEACAM5, CENPF, CEP55, CFD, CHRDL1, CIMIP1, CLDN18, CLDN5, CLIC5, COL10A1, COL11A1, COL6A6, CP, CPB2, CRABP2, CRTAC1, CRYAB, CST1, CTHRC1, CXCL13, CYP24A1, CYP4B1, CYYR1, DACH1, DLGAP5, DNAJC12, DNASE1L3, DUOX1, ECRG4, EDNRB, EEF1A2, EMCN, EMP2, ENTREP1, EPAS1, FABP4, FAM107A, FCN3, FERMT1, FEZ1, FGFBP2, FGFR4, FHL1, FHL5, FIBIN, FMO2, FOSB, FOXF1, FXYD1, GCNT3, GHR, GIMAP8, GINS1, GJB2, GKN2, GLDN, GNG11, GOLM1, GPC3, GPIHBP1, GPM6A, GPM6B, GPT2, GREM1, GRK5, HBB, HBEGF, HHIP, HIGD1B, HJURP, HMGB3, HMMR, HS6ST2, HSD17B6, HSPA12B, HYAL1, IGSF10, IL33, IL6, JAM2, KANK3, KCNT2, KIF20A, KIF2C, KLF4, LAMP3, LDB2, LGSN, LPL, LRRC36, LRRK2, LRRN3, LYVE1, MAMDC2, MARCO, MCEMP1, MDK, MELK, MFAP4, MME, MMP1, MMP11, MMP12, MMP9, MMRN1, MS4A15, MT1M, NCKAP5, NEK2, NMU, NOSTRIN, NPNT, OGN, OLR1, PCOLCE2, PCP4, PDE5A, PDK4, PDZD2, PEBP4, PGC, PGM5, PIP5K1B, PITX1, PLA2G1B, PLAC9, PLPP2, PSAT1, PTPRB, PYCR1, RAMP3, RASIP1, RGCC, RTKN2, S1PR1, SACK1A, SCARA5, SCG5, SCGB1A1, SCGB3A2, SCN4B, SCN7A, SEMA6A, SERTM1, SFTPC, SFTPD, SLC1A1, SLC2A1, SLC39A8, SLC6A4, SLIT2, SOSTDC1, SOX7, SPINK1, SPOCK2, SPP1, SRPX, STX11, STXBP6, SUSD2, TCEAL2, TCF21, TEK, TGFBR3, THBS2, TMEM100, TMPRSS4, TNNC1, TOP2A, TPPP3, TPX2, TSPAN7, TTK, UBE2C, UBE2T, UHRF1, VEPH1, VIPR1, VWF, WIF1, ZBTB16

Column: mmc2.xlsx-Table_S6-Table_S6_ECM_related_genes_from_the_GSEA_website
Genes (692): A1BG, A2M, ABI3BP, ABL1, ACAN, ACHE, ACTA2, ADAM10, ADAM11, ADAM12, ADAM15, ADAM19, ADAM8, ADAM9, ADAMDEC1, ADAMTS1, ADAMTS10, ADAMTS15, ADAMTS2, ADAMTS20, ADAMTS3, ADAMTS4, ADAMTS5, ADAMTS8, ADAMTS9, ADAMTSL4, ADGRG1, ADGRG6, ADIPOQ, ADTRP, AEBP1, AGRN, AGT, AHSG, AMBN, AMBP, AMELX, AMELY, AMTN, ANG, ANGPT1, ANGPT2, ANGPT4, ANGPTL1, ANGPTL2, ANGPTL3, ANGPTL4, ANGPTL5, ANGPTL6, ANGPTL7, ANOS1, ANPEP, ANTXR1, ANXA1, ANXA11, ANXA2, ANXA4, ANXA5, ANXA6, ANXA7, ANXA8, APCS, APLP1, APOA1, APOA4, APOC3, APOE, APOH, AREG, ASPN, ATP7A, ATRN, ATRNL1, AZGP1, BASP1, BCAM, BDNF, BGN, BMP1, BMP2, BMP7, BSG, C17orf58, C1QA, C1QB, C1QC, CADM1, CALD1, CALR, CALU, CAP2, CAPG, CAPN1, CAPN2, CAPNS1, CAPNS2, CARMIL2, CASK, CBLN1, CBLN4, CCDC80, CCN1, CCN2, CCN3, CD151, CD248, CD36, CD4, CD44, CD47, CD59, CDH11, CDH13, CDH2, CDH6, CDON, CFLAR, CFP, CHAD, CHADL, CHI3L1, CILP, CLASP1, CLASP2, CLC, CLEC14A, CLEC3B, CLU, CMA1, COCH, COL10A1, COL11A1, COL11A2, COL12A1, COL13A1, COL14A1, COL15A1, COL16A1, COL17A1, COL18A1, COL19A1, COL1A1, COL1A2, COL20A1, COL21A1, COL22A1, COL23A1, COL24A1, COL25A1, COL26A1, COL27A1, COL28A1, COL2A1, COL3A1, COL4A1, COL4A2, COL4A3, COL4A4, COL4A5, COL4A6, COL5A1, COL5A2, COL5A3, COL6A1, COL6A2, COL6A3, COL6A5, COL6A6, COL7A1, COL8A1, COL8A2, COL9A1, COL9A2, COL9A3, COLGALT1, COLQ, COMP, COPA, CPA3, CPB2, CRELD1, CRLF1, CSPG4, CST3, CSTB, CTHRC1, CTRB1, CTRB2, CTSB, CTSC, CTSD, CTSF, CTSG, CTSH, CTSK, CTSL, CTSS, CTSV, CTSZ, CXCL1, CXCL12, CXCL6, CXCL8, DAB2, DAG1, DCN, DDR1, DDR2, DEFA1, DEFA1B, DKK1, DLG1, DMBT1, DMP1, DPP4, DPT, DPYSL3, DSPP, DST, ECM1, ECM2, EDIL3, EFEMP1, EFEMP2, EGFL6, EGFL7, EGFLAM, ELANE, ELN, EMILIN1, EMILIN2, EMILIN3, EMP3, ENAM, ENO2, ENTPD2, ERBIN, ETS1, EXOC8, EYS, F12, F13A1, F2, F3, F7, F9, FAP, FAS, FBLN1, FBLN2, FBLN5, FBN1, FBN2, FBN3, FCN1, FCN2, FCN3, FERMT2, FGA, FGB, FGF10, FGF2, FGF9, FGFBP3, FGFR2, FGFR4, FGG, FGL1, FGL2, FIBCD1, FKBP10, FLG, FLNA, FLOT1, FMOD, FN1, FOXC2, FRAS1, FREM1, FREM2, FREM3, FSCN1, FSTL1, FSTL3, FUCA1, FURIN, FZD8, GADD45A, GADD45B, GAS1, GAS6, GDF10, GDF15, GEM, GH1, GJA1, GLIPR1, GP1BA, GP1BB, GP2, GP5, GP6, GP9, GPC1, GPC2, GPC3, GPC4, GPC5, GPC6, GPM6B, GPX7, GREM1, HAPLN1, HAPLN2, HAS1, HAS2, HAS3, HDGF, HMCN1, HMCN2, HMMR, HNRNPM, HPN, HPX, HRG, HRNR, HSP90B1, HSPG2, HTRA1, IBSP, ICAM1, ID2, IFNA2, IGFBP2, IGFBP3, IGFBP4, IGFBP7, IHH, IL15, IL32, IL6, IL7, IMPG1, IMPG2, INHBA, INHBE, ITGA1, ITGA10, ITGA11, ITGA2, ITGA2B, ITGA3, ITGA4, ITGA5, ITGA6, ITGA7, ITGA8, ITGA9, ITGAV, ITGB1, ITGB3, ITGB4, ITGB5, ITGB6, ITGB7, ITGB8, ITIH1, ITIH2, ITIH4, ITIH5, JUN, KAZALD1, KIF9, KLK2, KLK4, KLK5, KLK7, KLKB1, KNG1, KRT1, L1CAM, LACRT, LAD1, LAMA1, LAMA2, LAMA3, LAMA4, LAMA5, LAMB1, LAMB2, LAMB3, LAMB4, LAMC1, LAMC2, LAMC3, LCP1, LEFTY2, LGALS1, LGALS3, LGALS3BP, LGALS4, LGALS9, LMAN1, LMAN1L, LOX, LOXL1, LOXL2, LRP1, LRRC15, LTBP1, LTBP2, LTBP3, LTBP4, LUM, LYPD3, LYPD5, MAGEE1, MARCOL, MATN1, MATN2, MATN3, MATN4, MBL2, MCM7, MDK, MEGF9, MELTF, MEPE, MEST, MFAP2, MFAP4, MFAP5, MFGE8, MGP, MMP1, MMP10, MMP11, MMP12, MMP13, MMP14, MMP15, MMP16, MMP19, MMP2, MMP20, MMP23B, MMP28, MMP3, MMP7, MMP8, MMP9, MMRN1, MMRN2, MST1, MSX1, MUC17, MUC2, MUC3A, MUC4, MUC5AC, MUC6, MXRA5, MXRA7, MYH11, MYL9, MYLK, MYOC, NCAM1, NDP, NID1, NID2, NNMT, NOTCH1, NOTCH2, NOXO1, NPNT, NPPA, NT5E, NTM, NTN1, NTN3, NTN4, NTN5, NTNG1, NTNG2, OGN, OIT3, OLFML2A, OMD, OPTC, ORM1, ORM2, OTOL1, OXTR, P3H1, P3H2, PCOLCE, PCOLCE2, PCSK6, PDGFB, PDGFRB, PDLIM4, PDPN, PF4, PFN2, PHLDB1, PHLDB2, PKM, PLAUR, PLEKHA2, PLG, PLOD1, PLOD2, PLOD3, PLSCR1, PMEPA1, PMP22, PODN, POSTN, PPIB, PRELP, PRG2, PRG3, PRG4, PRRX1, PRSS1, PRSS2, PRTN3, PSAP, PTHLH, PTN, PTX3, PVR, PXDN, PZP, QSOX1, RAMP2, RARRES2, RB1, RBP3, RELL2, RELN, RGCC, RGS4, RHOB, RIC1, RPSA, RTBDN, RUNX1, S100A10, S100A4, S100A6, S100A7, S100A8, S100A9, SAT1, SBSPON, SCARA3, SCG2, SCUBE1, SCUBE3, SDC1, SDC2, SDC3, SDC4, SEMA3B, SEMA7A, SERPINA1, SERPINA3, SERPINA5, SERPINB1, SERPINB12, SERPINB6, SERPINB8, SERPINB9, SERPINC1, SERPINE1, SERPINE2, SERPINF1, SERPINF2, SERPING1, SERPINH1, SFRP1, SFRP2, SFRP4, SGCB, SGCD, SGCG, SH3PXD2B, SHH, SLC2A10, SLC6A8, SLIT2, SLIT3, SLPI, SMAD3, SMOC1, SMOC2, SMPD3, SNAI2, SNORC, SNTB1, SOD3, SOST, SOX9, SPARC, SPARCL1, SPOCK1, SPOCK2, SPON1, SPP1, SPP2, SRPX, SRPX2, SSC5D, STATH, SULF1, SV2A, SV2B, SV2C, TAGLN, TCF15, TECTA, TECTB, TFPI2, TGFB1, TGFB1I1, TGFB2, TGFB3, TGFBI, TGFBR3, TGM2, TGM4, THBS1, THBS2, THBS3, THBS4, THSD1, THSD4, THY1, TIE1, TIMP1, TIMP2, TIMP3, TINAG, TINAGL1, TLL1, TLL2, TMEFF1, TMEFF2, TMPRSS6, TNC, TNFAIP3, TNFRSF11B, TNFRSF12A, TNFRSF1A, TNFRSF1B, TNN, TNR, TNXB, TPM1, TPM2, TPM4, TPSAB1, TPSB2, TUFT1, UMOD, UMODL1, USH2A, VCAM1, VCAN, VEGFA, VEGFC, VIM, VIT, VTN, VWA1, VWA2, VWC2, VWF, WASHC1, WIPF1, WNT2, WNT2B, WNT5A, WNT5B, WNT8A, ZG16, ZP1, ZP2, ZP3, ZPLD1

Column: mmc2.xlsx-Table_S7-Table_S7_RCS_analysis_of_linear_effect_on_OS_in_the_36_ECM_related_DEGs
Genes (36): ABI3BP, ADAMDEC1, ADAMTS8, ANGPT1, ANOS1, CD36, COL10A1, COL11A1, COL6A6, CPB2, CTHRC1, FCN3, FGFR4, GPC3, GPM6B, GREM1, HMMR, IL6, MDK, MFAP4, MMP1, MMP11, MMP12, MMP9, MMRN1, NPNT, OGN, PCOLCE2, RGCC, SLIT2, SPOCK2, SPP1, SRPX, TGFBR3, THBS2, VWF

Column: mmc2.xlsx-Table_S8-Table_S8_Univariate_and_multivariate_Cox_analysis_of_the_ECM_related_DEGs
Genes (12): ABI3BP, ADAMDEC1, ANOS1, CD36, COL11A1, COL6A6, FGFR4, GPM6B, HMMR, PCOLCE2, SPOCK2, SPP1
